Paper: PMC9995347
Gene lists read by software from the paper's tables and supplementary files (Rummagene). Names were converted to human gene symbols, whatever the organism studied; row order is not kept.

Column: PLD3-7-e481-s001.xlsx-1g-Unnamed_14
Caption: the proteomes of 39 economically important plant species from 20 different families (Supplementary File **1a**)  Supplementary File S1. Details regarding raw data used for figure preparation  Click here for additional data file
Genes (9): ATM, CHKA, CSNK2A1, EGFR, INSR, PRKDC, PRKG1, PRRT2, SRC
